Paper: PMC12827705
Source: Rummagene, which extracts columns of genes from supplementary tables. Genes are given as human symbols even where the study used another organism, and not in the table's order.

Column: fimmu-16-1750534.nxml-Table_1-Family
Genes (17): SLC39A3 SLC30A4 SLC39A10 SLC39A6 SLC30A8 SLC30A3 SLC39A4 SLC39A8 SLC30A7 SLC39A12 ST6GALNAC4 SLC39A14 SLC39A7 SLC39A2 SLC39A5 SLC30A10 SLC30A6

Column: fimmu-16-1750534.nxml-Table_1-Subfamily
Genes (13): SLC39A1 SLC30A2 SLC39A11 SLC39A8 SLC39A12 SLC39A6 SLC30A1 SLC39A14 SLC39A7 SLC30A9 SLC39A10 SLC39A13 SLC39A5
